Paper: PMC12187299
Source: Rummagene, which extracts columns of genes from supplementary tables. Genes are given as human symbols even where the study used another organism, and not in the table's order.

Column: medi-104-e42909-s001.xlsx-Supplementary_materials-Table_S1_Details_results_of_univariate_Cox_regression_analysis_of_GGRGs_in_the_TCGA-UVM_cohort
Genes (343): AACS, ABCB4, ABCC1, ABHD3, ACACA, ACACB, ACAD10, ACADVL, ACAT2, ACBD4, ACLY, ACOT11, ACOT12, ACOT2, ACOX3, ACSF2, ACSL1, ACSL3, ACSL6, ADK, AGPAT2, AGPAT3, AGPAT4, AGPAT5, AHCYL2, AHRR, AIFM2, AK1, AK4, AK8, AKR1C4, AKR1D1, ALDH1L1, ALDH3B1, ALOX12, ALOXE3, AMPD3, ANGPTL4, ARF1, ARG2, ARHGAP11A, ARSH, ARV1, ASPH, ASS1, ATP5F1A, ATP5F1B, ATP5F1C, ATP5F1E, ATP5MC3, ATP5ME, ATP5MF, ATP5PD, ATP5PF, ATP5PO, B4GALNT1, BCAT1, BID, CABYR, CBR1, CBS, CCNB1, CDC45, CDK1, CDK8, CENPF, CERS1, CERS2, CERS5, CERS6, CHCHD2, CHPT1, CIDEC, CLOCK, COA6, COX10, COX5A, COX5B, COX6A1, COX6A2, COX6C, COX7A1, COX7A2, COX7B, COXFA4, CPNE3, CPNE7, CPTP, CSNK2A1, CSNK2A2, CTH, CTPS1, CUBN, CYC1, CYCS, CYP39A1, CYP46A1, CYP4F3, CYP51A1, DDX21, DECR1, DGAT1, DGAT2, DGKA, DGKH, DHCR24, DHCR7, DHFR, DHRS7B, DLD, DLST, DNAJC15, DNMT3B, DNPH1, DONSON, DPEP1, DTYMK, ECHS1, EHHADH, ELOVL6, ENTPD1, ENTPD5, ENTPD6, EPHX2, EPRS1, ESYT2, ETFDH, FABP3, FABP5, FADS1, FAHD1, FARSB, FDFT1, FDPS, FITM2, FOLH1, G0S2, GART, GDA, GFUS, GGPS1, GGT1, GHITM, GLA, GLB1, GLRX2, GLUD1, GLYCTK, GOT1, GPD1L, GPX2, GSS, GSTM4, HACD1, HACD2, HADHB, HEXB, HILPDA, HLCS, HMGCR, HNMT, HPRT1, HSD11B2, HSD17B4, HSD17B8, HSD3B2, IARS1, IDH2, IMMP2L, IMPDH2, INPP4B, INPPL1, ITPA, KPNB1, LARS2, LBR, LCLAT1, LHB, LIPE, LOXL2, LTA4H, LYPLA1, MARS2, MBOAT2, MCEE, MDH1, MDH2, ME1, ME2, ME3, MED11, MED29, MED30, MED4, MED6, MED7, MGLL, MMAA, MORC2, MTHFD1, MTHFD2, MTHFR, MTMR14, MTMR6, MTMR8, NCOA2, NCOA3, NDUFA1, NDUFA12, NDUFA2, NDUFA6, NDUFA9, NDUFAB1, NDUFAF1, NDUFB1, NDUFB2, NDUFB3, NDUFB4, NDUFB6, NDUFB8, NDUFB9, NDUFS1, NDUFS2, NDUFS3, NDUFS4, NDUFS6, NFYC, NME1, NNT, NOX4, NPAS2, NT5E, NT5M, NUDT15, NUDT19, NUP155, NUP205, NUP88, OAT, ORMDL1, ORMDL2, OSBPL3, OXCT1, P4HA2, PADI3, PAICS, PC, PCCB, PCK1, PDHA1, PFAS, PHYH, PI4K2B, PIK3C2A, PIK3R2, PINK1, PISD, PITPNB, PLA1A, PLA2G15, PLA2G1B, PLA2G2C, PLA2G4A, PLA2G4C, PLA2R1, PLAAT1, PLB1, PLEKHA1, PLIN2, PLK4, PLPP3, PMVK, PNP, PNPLA2, PNPLA7, POLA1, POMC, PPARA, PPARD, PRXL2B, PSAP, PTDSS1, PTGS2, PTPN13, QDPR, RAN, RARS1, RRM2, RRM2B, RXRB, SAMD8, SCAP, SCD5, SDHA, SDHC, SDHD, SEC23A, SEC24A, SEC24D, SELENOI, SGMS2, SGPL1, SLC25A13, SLC25A17, SLC25A6, SLC27A3, SLC44A3, SLCO1A2, SLCO1B1, SMARCD3, SMPD1, SMS, SPHK1, SQLE, SRD5A3, STAR, STARD4, STARD7, STS, SUMF1, SUMF2, SYNJ2, TECRL, TGS1, TIPE3, TNFRSF21, TRIB3, TYMP, TYMS, UBE2I, UCK2, UGT8, UPP1, UQCR10, UQCR11, UQCRB, UQCRFS1, UQCRQ, VAPA, VAPB, VDR, WARS1, ZNF706
